Paper: PMC11767603
Source: Rummagene, which extracts columns of genes from supplementary tables. Genes are given as human symbols even where the study used another organism, and not in the table's order.

Column: molecules-30-00274.nxml-Table_3-Type
Genes (7): ERBB2, NTRK1, ROS1, BRAF, MET, ALK, KRAS
